Paper: PMC3549495
Source: Rummagene, which extracts columns of genes from supplementary tables. Genes are given as human symbols even where the study used another organism, and not in the table's order.

Column: main.nxml--Implicated_gene
Caption: 1, max 56, SD = 11.7. SNP and gene ranking results are presented in **Table 4**  Top 30 SNPs and genes, respectively ranked by SNP and gene selection frequency, using lasso sRRR. Note the APOE gene is selected at a lower frequency than the APOEϵ4 since the allele is often selected in a pathway where it is mapped to the TOMM40 gene onlyπgenePRKCBADCY8ADCY2HK2PRKCAPIK3R3MYLKPIK3CGCOL5A3GNAI1ACACAG6PCDGKACR1TOMM40WNT2DGKBPLCB1APOERELNDGKIACTN1ALLCXCL1ITKDNAI2GNG2GRK5UQCRHYES1
Genes (12): ACE, APOE, CCR2, CHRNB2, CR1, CXCL8, EFNA5, EPHA4, FAS, GRIN2B, LDLR, TOMM40

Column: main.nxml--Mapped_genes_in_study
Genes (7): ACE, CXCL8, EFNA5, EPHA4, FAS, GRIN2B, LDLR

Column: main.nxml--Unnamed_3
Genes (17): ACACA, ADCY2, ADCY8, COL5A3, CR1, DGKA, DGKB, G6PC1, GNAI1, HK2, MYLK, PIK3CG, PIK3R3, PLCB1, PRKCA, PRKCB, WNT2

Column: main.nxml--Unnamed_4
Genes (30): ACACA, ACTN1, ADCY2, ADCY8, ALLC, APOE, COL5A3, CR1, DGKA, DGKB, DGKI, DNAI2, G6PC1, GNAI1, GNG2, GRK5, HK2, ITK, MYLK, PIK3CG, PIK3R3, PLCB1, PRKCA, PRKCB, RELN, TOMM40, UQCRH, WNT2, XCL1, YES1
